Paper: PMC4733528
Source: Rummagene, which extracts columns of genes from supplementary tables. Genes are given as human symbols even where the study used another organism, and not in the table's order.

Column: v1.xml-Table_1-Gene
Genes (29): BGN, IER3, P2RX7, CD81, CD200, CD244, GRN, CD63, TREML2, CDC20, PRMT2, CDH5, CDH1, CDKN1A, PDCD1, HAVCR2, TNFRSF4, FGL2, BCL3, JAML, LAG3, PLAC8, S1PR1, SPARC, TNFSF10, CD93, BCL2L11, TNFRSF9, CCND3

Column: v1.xml-Table_1-Gene_1
Genes (26): ENG, CCL1, CCL7, CCRL2, TGFBI, IFNG, IL10RA, OSM, CXCL3, SFTPA1, CXCL9, TNF, IL7R, CXCL10, CCR8, TIMP3, IL2RA, XCL1, CCL4, CAPG, IL12RB1, CCR7, IL2, CISH, IL10, LIF

Column: v1.xml-Table_1-Gene_2
Genes (26): HP, UBE2L6, EPAS1, TYROBP, CD14, MUC1, SCGB1A1, CD38, BATF3, GADD45G, ID3, TNIP1, CYSLTR2, FOS, CYBB, AFF1, ISG20, EGR2, ATF3, MGST1, BST2, LAT2, GADD45B, ISG15, RSAD2, FGR

Column: v1.xml-Table_1-Gene_3
Genes (20): GCNT1, IRF8, IRF7, PRDM1, ZBTB32, RORA, SOCS2, MYC, RBPJ, CD74, STAT2, C3, PRF1, SERPING1, IRF4, PLSCR1, FABP5, CD36, MYB, JUN
